Gene lists read by software from the paper's tables and supplementary files (Rummagene). Names were converted to human gene symbols, whatever the organism studied; row order is not kept.

Genes (13): MUSK, CHRNE, MYH8, CHRNA1, CHRNG, CDKN2A, GAPDH, MYH3, COL1A1, CHRNB1, CHRND, RPLP0, MYOG
Column: TJP-600-1969.nxml--Gene_name
Caption: using OmniScript reverse transcriptase (Qiagen) and poly‐dT (Qiagen) as previously described (Bechshøft et al. 20**1**)  Primers used for PCRRPLP0GAPDHCHRNA1CHRNB1CHRNDCHRNECHRNGMUSKMYH3MYH8COL1A1MYOGCDKN2A

Paper: PMC9315046
